Source: Rummagene, which extracts columns of genes from supplementary tables. Genes are given as human symbols even where the study used another organism, and not in the table's order.

Genes (117): ADAR, AHNAK2, APOL1, APOL6, AREG, B2M, BCL2A1, BIVM-ERCC5, C1R, C1S, C3, CCL20, CDH1, CFB, CFH, CMPK2, COL1A1, CP, CXCL1, CXCL2, CXCL3, CXCL5, CXCL8, DDX60, DDX60L, DKK1, DTX3L, EDN1, EEIG1, EHF, EIF2AK2, ESF1, FGA, FGG, FILIP1, GBP3, HELZ2, HERC5, HERC6, HIF1A, HSP90B1, IFI16, IFI27, IFI35, IFI44, IFI6, IFIH1, IFIT1, IFIT2, IFIT3, IFIT5, IFITM1, IFITM3, IRF7, IRF9, ISG15, KLHL21, KRT4, KTN1, KYNU, LAP3, LGALS3BP, MAP3K14, MMD, MX1, NCOA7, NECAB2, NEU1, NPIPB5, NPTX1, NT5DC2, NUCB2, NUPR1, OAS1, OAS2, OAS3, OASL, OSGIN1, PARP10, PARP12, PARP14, PARP9, PDK4, PHF11, PLA2G4A, PLSCR1, PNPT1, PSIP1, PTGS2, PTPN12, PTPRE, RAP1GAP, REC8, RIGI, SAMD9, SAMD9L, SAMHD1, SAT1, SHFL, SNAP25, SP100, SP110, SQSTM1, STAT1, STAT2, STEAP1, SYNE1, TCIM, TDRD7, TRIM14, TRIM25, TRIM34, TYMP, UAP1L1, UBE2L6, USP18, WDR81
Column: 0a951bb4b634d8776360c1cd.xlsx-Table_S1-GeneName
Caption: The gene lists for each of these signatures can be found in the supplement (**Tables S1**)

Genes (120): AADAC, ACE2, ACKR4, ADAM8, ADH4, ADH6, ADM, ALDOC, ANKRD37, ANXA13, ARC, ARG2, BHLHE40, BNIP3L, CA9, CCN2, CDA, CEACAM7, CLIC3, CLMN, CMPK2, CXCL10, CXCL11, CXCL2, DDX60, DIRAS2, DKK1, DSEL, ECM1, EDN2, EFNA1, EGLN3, ENO2, FAIM, FAM13A, GAL3ST1, GPAT3, GPR15LG, GPX8, GRHL3, GUCA2A, H2BC5, HERC5, HILPDA, HLA-G, HMOX1, HOPX, HSPA6, IFI27, IFI44, IFI44L, IFI6, IFIH1, IFIT1, IFIT2, IFIT3, IFIT5, IFITM1, IGFBP3, ISG15, KDM3A, KLF11, KRT12, KRT6B, LEMD1, LGALS1, LMTK1, LRP1, LYPD6B, MEP1B, MEX3A, MT1E, MT1G, MTTP, MUCL3, MX1, MXI1, NDRG1, NKX3-1, NMI, NYNRIN, OAS2, OAS3, OASL, P2RY2, PAG1, PALM3, PARP9, PCK1, PDZK1IP1, PFKFB3, PIM1, PMM1, PTPRR, RBP2, REN, RIGI, RNF186, RSAD2, SAMD9, SGK1, SLC11A2, SLC16A3, SLC26A3, SLC34A2, SLC5A3, SLC5A9, SLC6A8, SPTLC3, SYT7, TCN2, TMCC1, TMEM220, TMEM92, TRIM22, TSC22D3, TXNIP, UGT2B15, VEGFA, YPEL2
Column: 0a951bb4b634d8776360c1cd.xlsx-Table_S2-GeneName
Caption: The gene lists for each of these signatures can be found in the supplement (**Tables S1**)

Genes (1264): A2ML1, AADAT, AARS2, ABCA12, ABCB8, ABCC6, ABCG2, ABHD16B, ABHD17A, ABLIM1, ABLIM3, ACADL, ACAP3, ACE2, ACOX2, ACP3, ACSM2B, ADAMTS15, ADAMTS19, ADAMTS2, ADAMTS3, ADAMTS9, ADAMTSL3, ADGB, ADGRF1, ADGRG6, ADGRL2, ADGRV1, ADH6, ADIRF, ADORA3, AFF2, AGAP1, AGPAT1, AGR2, AGR3, AGRN, AHNAK2, AKAP14, AKAP19, ALDH1A3, ALDH3B2, ALG14, ALOX12, ALOX12B, ALOX15B, ALPL, ALS2CL, AMN, AMOTL2, AMY1A, AMZ1, ANGPT4, ANK3, ANKRD18B, ANKRD66, ANKUB1, AOC3, AP5B1, APEX2, APOBEC2, APOBEC3A, APOBEC4, AQP4, AQP5, AREG, ARFGEF3, ARG1, ARG2, ARHGAP42, ARHGEF33, ARL14, ARMH1, ARX, ASAP2, ASB14, ASGR2, ASMTL, ASPN, ASS1, ASXL3, ATAD3A, ATOH8, ATP12A, ATP13A1, ATP13A2, ATP2B2, ATP6V0A4, ATP6V1C2, ATP7A, AXIN1, AZGP1, B3GALT5, B3GAT2, B3GNT3, B3GNT4, BAALC, BAG6, BAHD1, BCAP31, BCAR1, BCAS1, BDKRB2, BEND5, BEND7, BEST3, BFSP1, BIK, BMPR1B, BPI, BPIFA1, BPIFB4, BRD2, BSPRY, BTBD8, BTG4, C10orf67, C11orf52, C11orf68, C16orf89, C19orf33, C19orf47, C1GALT1C1, C1QL3, C1orf116, C1orf141, C1orf21, C1orf226, C1orf53, C2orf15, C3orf52, C4BPA, C5orf58, C6, C6orf132, C6orf136, C6orf47, C9orf152, CA6, CA8, CABCOCO1, CACHD1, CAMK1G, CAMK2N1, CAMP, CAND2, CAP2, CAPN13, CATSPER1, CATSPERD, CATSPERH, CAV1, CCAR2, CCDC106, CCDC110, CCDC160, CCDC181, CCDC190, CCDC71, CCDC74A, CCDC74B, CCDC80, CCDC89, CCL2, CCL24, CCL7, CCL8, CCN2, CCND1, CCNI2, CCNO, CCR10, CD24, CD300E, CD5, CD82, CDC20B, CDH26, CDK18, CDK20, CDK3, CDKN1C, CEACAM5, CEACAM6, CEBPD, CEMIP, CEP170B, CES1, CES4A, CFAP107, CFAP126, CFAP141, CFAP144, CFAP20DC, CFAP276, CFAP300, CFAP43, CFAP45, CFAP47, CFAP53, CFAP61, CFAP90, CFAP95, CFB, CGNL1, CH25H, CHAD, CHL1, CHP2, CHRDL2, CHRM3, CHRNB2, CHST15, CHST6, CHST9, CILP, CIMAP3, CIMIP1, CIMIP6, CKB, CKMT1B, CKMT2, CLCA2, CLCA4, CLCN7, CLDN10, CLDN16, CLDN18, CLDN22, CLDN3, CLEC1B, CLIC6, CMYA5, CNFN, CNGA4, CNN3, CNTD1, CNTN5, COBL, COBLL1, COL14A1, COL17A1, COL21A1, COL9A2, COLGALT2, COPG2, CORO2B, CORO6, CP, CPE, CPNE3, CRCT1, CREB3L1, CRHBP, CRISP3, CRISPLD1, CRLF1, CRMP1, CRNN, CRTAC1, CRYAB, CRYBB1, CSF1, CSK, CSPG4, CSRNP3, CST4, CT83, CTSD, CTSE, CTSF, CTSZ, CTTN, CTTNBP2, CXCL1, CXCL12, CXCL17, CXCL5, CXCL6, CYP2B6, CYP2C18, CYP2C19, CYP2C9, CYP2F1, CYP2J2, DAAM2, DAGLA, DAGLB, DARS2, DAXX, DBNDD1, DCAF16, DCDC1, DDAH1, DDC, DDI2, DDX39B, DEFA1B, DEFA3, DEPTOR, DEUP1, DGAT1, DIO2, DKK1, DLG3, DLK2, DMBT1, DMKN, DMRT3, DMRTA1, DMTN, DNAH12, DNAH6, DNAI3, DNAI4, DNAJC25-GNG10, DOLPP1, DPRX, DPT, DPY19L2, DPYSL3, DRC1, DRC5, DSC3, DUOX2, DUOXA2, DYNLRB2, E2F5, ECM1, ECRG4, EDEM2, EDNRA, EDNRB, EFHD1, EFNA1, EGFL6, EGFR, EHF, EI24, EIF2D, ELOVL1, EMC10, EME2, EMG1, ENAH, ENGASE, ENKUR, ENO4, ENTPD3, EPB41L4B, EPCAM, EPDR1, EPHA4, EPN3, ERBB4, ERCC2, ERG, ERICH5, ERLN, ESAM, ESRP1, ESRP2, ETV2, EXOC8, EXPH5, EYA1, EYA4, F13A1, F2RL2, FA2H, FADS2, FAM120A, FAM177B, FAM186B, FAM216B, FAM222A, FAM25A, FAM3D, FAM81B, FAP, FAT2, FBLN1, FBLN5, FBN1, FBN2, FBXL13, FBXL19, FBXL7, FBXO41, FBXW10B, FCSK, FDCSP, FEM1A, FER1L6, FERMT1, FERMT2, FGF14, FGF20, FGFR2, FGFR3, FHIP1A, FILIP1, FKBP1B, FLG, FLRT3, FMN1, FMO2, FMOD, FNBP1L, FNDC11, FOLH1, FOSL1, FOXA1, FOXC1, FOXN1, FOXN4, FOXP2, FOXQ1, FREM2, FRMD5, FRMD6, FSCN3, FSTL1, FUT2, FXYD3, FZD2, FZD3, FZD6, GABRB2, GABRE, GABRP, GAL3ST2, GALNT14, GALNT2, GALNT5, GAMT, GAREM1, GASK1B, GCNT3, GCNT4, GFPT2, GGT7, GHDC, GHRL, GJA1, GJB3, GJB5, GKN2, GLDC, GLIS2, GLS2, GLT8D2, GLYATL2, GMNC, GNAI1, GNAL, GNL1, GOLGA5, GPA33, GPAT4, GPD1, GPR137, GPR153, GPR21, GPR22, GPR87, GPRC5A, GPRIN2, GPX2, GPX8, GRIK1, GRINA, GRIP1, GRM5, GSR, GSTA1, GSTA3, GSTM2, GTF2A1L, GUCY2C, GULP1, GXYLT2, H1-1, H1-10, H1-2, H1-3, H1-4, H1-5, H2AC11, H2AC19, H2AC20, H2AC21, H2AC7, H2BC11, H2BC5, H3C12, H4C8, HBEGF, HDAC10, HEATR5A, HEPACAM2, HES1, HEY1, HEY2, HFE, HGH1, HHLA1, HIC2, HID1, HJV, HK3, HLA-A, HLA-C, HLA-DMA, HLA-DOA, HLA-DPA1, HLA-DPB1, HLA-DQB1, HLA-DRA, HLA-DRB1, HLF, HMGCS2, HNRNPA1L2, HOATZ, HOOK1, HPS6, HRNR, HS3ST1, HS3ST2, HSD3B7, HSPA1B, HSPA4L, HSPB8, HTN1, HTN3, HTR2B, HTRA1, HTRA3, ID1, IDUA, IER3, IFT56, IGF2, IGFBP3, IGLL5, IGSF8, IL12RB1, IL17RC, IL19, IL1R1, IL1R2, IL20RA, IL22RA1, IL2RA, IL33, IL33R, IL36B, IL36G, IL36RN, IL5RA, INO80B, INSYN2A, IQCJ-SCHIP1, IQUB, IRX3, ISL1, ITGA2, ITGA9, ITGB6, JCHAIN, JMJD7-PLA2G4B, JPH1, JPH4, KCNA10, KCNJ13, KCNK1, KCNN3, KCNQ3, KCTD11, KCTD14, KDF1, KHDRBS3, KIAA1217, KIAA1328, KIF20B, KIF21A, KIF22, KIFC2, KIR2DL3, KLF5, KLHDC9, KLHL14, KLK10, KLK11, KLK13, KMT5C, KPNA7, KPRP, KRT13, KRT15, KRT16, KRT17, KRT18, KRT19, KRT23, KRT4, KRT5, KRT6A, KRT6B, KRT7, KRT78, KRT79, KRT80, KY, LAMA3, LCA5L, LCE1F, LCE3A, LCE3D, LCE3E, LCN2, LDHAL6B, LDLRAD2, LEP, LGALS3BP, LIFR, LIMCH1, LIMS2, LMCD1, LMF2, LMNB2, LMNTD1, LMO3, LMO7, LNX1, LOX, LRATD1, LRFN4, LRIG3, LRP2BP, LRP6, LRRC18, LRRC20, LRRC4, LRRC74A, LRRIQ1, LRRN1, LRRTM2, LSP1, LST1, LTBP1, LTF, LURAP1L, LY6D, LY6G5B, LYPD2, LYPD6B, LYRM4, M1AP, MAB21L3, MAGI1, MAL, MANSC1, MANSC4, MAOA, MAP1B, MAP3K19, MAP4K1, MAP6, MAP7, MAPK10, MARS2, MARVELD2, MATCAP2, MCF2L, MCIDAS, MCM5, MCM7, MCTP2, MECOM, MED12L, MED18, MED25, MEGF8, MEIS1, MERTK, MET, MFGE8, MGAT2, MGAT3, MID1, MKX, MMGT1, MMP1, MMP10, MMP8, MORN5, MPP7, MRAP2, MRI1, MRO, MS4A8, MSH5, MSLN, MSMP, MT-CO1, MT-CYB, MT-ND1, MT-ND4L, MT-ND6, MT1E, MT2A, MT3, MTSS1, MTUS2, MUC1, MUC13, MUC15, MUC16, MUC2, MUC21, MUC22, MUC4, MUC5B, MUC6, MUC7, MUL1, MXRA7, MYADM, MYCT1, MYH10, MYO10, MYO15B, MYO1B, MYO1D, MYO5B, MYO5C, MYRIP, MZB1, NAA60, NAV3, NCCRP1, NCKAP1, NCKAP5, NCKAP5L, NCSTN, NDNF, NEBL, NEDD4, NEDD4L, NEK10, NEK3, NEU3, NEURL4, NEXMIF, NFIB, NGEF, NID2, NINL, NKX2-1, NME5, NME8, NMNAT2, NODAL, NOS1AP, NOS2, NOSTRIN, NPAS2, NPIPA7, NPNT, NR2F2, NT5DC2, NT5E, NTF4, NTMT1, NTN4, NUAK1, NUP210L, NUPR2, NXPE2, ODAD2, ODAM, OGFOD2, OLFML2B, OLFML3, OMD, OMG, OR2A1, ORMDL3, OSMR, OTUD7B, OTX1, P2RX1, P2RY2, PACRG, PADI1, PALM2AKAP2, PALMD, PAQR4, PARD3, PARVB, PASK, PAX1, PAX9, PBX2, PBXIP1, PCARE, PCDH1, PCDH7, PCLO, PCP4L1, PCSK9, PCYOX1L, PDC, PDE1A, PDE5A, PDGFA, PDLIM3, PDPN, PDXP, PDZK1IP1, PEG10, PELP1, PERP, PFN2, PGAP1, PGAP3, PGAP4, PGBD3, PGF, PHC3, PHLDB2, PHYHD1, PI3, PIERCE1, PIH1D2, PIK3R2, PIK3R3, PILRB, PIP, PITX1, PKP1, PKP3, PLA2G10, PLA2G2A, PLA2G6, PLAAT2, PLAT, PLAU, PLCB4, PLCD4, PLCH1, PLEC, PLEKHG1, PLEKHG2, PLEKHG7, PLEKHS1, PLPP1, PLSCR4, PODXL, POF1B, POFUT2, POLM, POM121, POMGNT1, POR, POSTN, POU2AF2, POU2F1, PPARGC1A, PPL, PPP1R1A, PPP1R1B, PPP1R3C, PPP1R9A, PPT2, PRB1, PRH2, PRKAA2, PROK2, PROM1, PROSER2, PRR15L, PRR18, PRR3, PRR4, PRRG3, PRRX1, PRRX2, PRSS16, PRSS23, PRSS3, PSCA, PTDSS2, PTGFR, PTN, PTPN13, PTPRD, PTPRZ1, PVR, PYCR1, PYGB, QSOX1, RAB1B, RAB25, RAB27B, RAB3IL1, RAB3IP, RAB5C, RAI14, RAI2, RALGPS2, RANBP17, RAPGEF4, RARB, RASEF, RASSF6, RASSF9, RBFA, RBMS3, RBPMS, RCE1, RENBP, REXO1, RFX1, RGL1, RGS17, RGS7BP, RGS9BP, RHCG, RHOJ, RHOV, RIIAD1, RIMS1, RNASE1, RNASE2, RNASE3, RNASE7, RNASEL, RNF150, RNF152, RNF175, RNF180, RNF183, RNF187, RNF25, RNF39, ROPN1L, ROS1, RPH3A, RPL21, RPS17, RPS26, RPS6KA4, RPTN, RRP12, RSPH1, RSPH9, RTN1, RTN2, RTP2, RUNDC3B, RXFP2, RXRB, S100A12, S100A14, S100A2, S100A7, S100P, SACK1A, SACK1B, SACK1D, SARM1, SATL1, SBSN, SCAF1, SCAMP4, SCARA3, SCEL, SCGB1A1, SCGB3A1, SCGB3A2, SCNN1G, SDC1, SDCBP2, SDR16C5, SDR42E1, SEC14L2, SELENBP1, SELENOP, SEMA3A, SEMA3F, SEMA6A, SERINC2, SERPINA3, SERPINB12, SERPINB13, SERPINB2, SERPINB3, SERPINB5, SERTAD4, SETBP1, SFN, SFTPA1, SFTPA2, SFTPB, SFTPC, SFTPD, SGCE, SGSM1, SH3BGRL2, SH3D19, SHC3, SHC4, SHISA2, SHISA6, SHOC1, SHROOM2, SIAH3, SIRPG, SIX1, SIX2, SIX3, SIX4, SKA3, SLAMF9, SLC10A3, SLC10A5, SLC12A4, SLC12A9, SLC16A14, SLC16A3, SLC16A7, SLC16A9, SLC1A1, SLC1A7, SLC22A13, SLC22A23, SLC25A23, SLC25A26, SLC25A4, SLC26A6, SLC27A3, SLC2A12, SLC35F3, SLC35H1, SLC38A10, SLC39A3, SLC40A1, SLC44A3, SLC4A4, SLC52A3, SLC5A4, SLC68A1, SLC6A14, SLC6A15, SLC75A1, SLC9A2, SLC9A9, SLCO1C1, SLCO2A1, SLCO4A1, SLITRK6, SLPI, SLX1B, SMAGP, SMIM22, SMKR1, SMOC2, SMR3B, SNTN, SORBS2, SOSTDC1, SOWAHB, SOX2, SOX21, SOX9, SPAG17, SPARCL1, SPDEF, SPDYE1, SPDYE3, SPINDOC, SPINK5, SPINK7, SPINK9, SPMIP6, SPN, SPNS1, SPNS2, SPP2, SPRR1B, SPRR2A, SPRR2D, SPRR2E, SPRR2F, SPRR2G, SPRR3, SPTLC3, SPTSSB, SRGAP1, SRPX, SRRM4, ST6GALNAC1, STAB1, STAG3, STAR, STATH, STEAP1, STEAP3, STEAP4, STING1, STOX1, STOX2, STX19, STXBP6, SULF1, SULT2B1, SYBU, SYCP3, SYN1, SYNPO2, SYT6, SYTL2, SYTL5, TACSTD2, TAF6L, TAP1, TAP2, TAPBP, TAS2R30, TBC1D10C, TCIM, TDRD6, TEAD1, TET1, TEX26, TEX264, TFAP2A, TFAP2C, TFF1, TFF2, TFF3, TGFB2, TGM3, THBD, THRB, TJP1, TLCD3A, TLDC2, TLL1, TM4SF1, TMC5, TMCO5A, TMCO6, TMED1, TMEM102, TMEM129, TMEM139, TMEM150B, TMEM175, TMEM185A, TMEM232, TMEM25, TMEM39B, TMEM54, TMEM74B, TMPRSS11A, TMPRSS11B, TMPRSS11D, TMPRSS11E, TMPRSS2, TMPRSS4, TMT1B, TNC, TNFSF11, TNFSF13, TNNC1, TNS4, TNXB, TOX3, TP53I13, TP53TG3D, TP63, TPST1, TRIM17, TRIM2, TRIM26, TRIM27, TRIM29, TRIM6-TRIM34, TRMT2B, TRMT61A, TRPV2, TSACC, TSHR, TSHZ2, TSPAN1, TSPAN16, TSPAN6, TSPAN8, TTC22, TTC29, TTC39A, TTC9, TTN, TUBA8, TUSC3, U2AF2, UBD, UBXN11, UCHL1, UGT1A7, UGT2A2, UNC5B, UPK1B, UPK3B, USP44, USP51, UTS2, VANGL2, VARS1, VASH1, VASP, VEPH1, VGLL1, VPS18, VPS52, VPS9D1, VTCN1, VTN, VWA1, VWA3B, VWA7, WASF2, WASF3, WDR38, WFDC2, WFDC3, WHR1, WNK3, WNT4, WWC1, XKRX, YAP1, YARS2, ZBBX, ZFHX3, ZMYND15, ZNF135, ZNF224, ZNF335, ZNF454, ZNF462, ZNF467, ZNF474, ZNF479, ZNF507, ZNF608, ZNF703, ZNF707, ZNF750, ZNF799, ZNF827
Column: 0a951bb4b634d8776360c1cd.xlsx-Table_S3-GeneName
Caption: The gene lists for each of these signatures can be found in the supplement (**Tables S1**)

Paper: PMC8020993
